Paper: PMC11865535
Source: Rummagene, which extracts columns of genes from supplementary tables. Genes are given as human symbols even where the study used another organism, and not in the table's order.

Column: 41467_2025_57065_MOESM1_ESM.pdf-2-Unnamed_4
Genes (8): CEP72, GYG1, TPM4, EEF1G, FADD, DDX31, CAP1, GGA2

Column: 41467_2025_57065_MOESM4_ESM.xlsx-Supplementary_Data_1-Unnamed_0
Genes (36): FBXW2, FBXO33, FBXL15, FBXW9, FBXL14, SKP1, FBXO30, FBXO21, FBXO31, FBXO28, FBXL2, FBXW5, FBXO46, FBXW8, BTRC, FBXL18, FBXO9, FBXL13, FBXW11, FBXO17, FBXL20, FBXO8, FBXO3, FBXO11, FBXW7, FBXO7, FBXL4, FBXL17, FBXO34, FBXL3, FBXW4, FBXO42, SKP2, FBXO22, FBXO6, FBXO38
